Source: Rummagene, which extracts columns of genes from supplementary tables. Genes are given as human symbols even where the study used another organism, and not in the table's order.

Genes (14): ABCB11, CYP8B1, CYP7B1, BAAT, SLC27A5, ABCC3, SLC51A, SLCO1B3, SLCO1B1, CYP7A1, ABCC2, SLC10A1, SLC51B, CYP27A1
Column: mmc4.pdf-8-Unnamed_0

Paper: PMC12282243
